Paper: PMC11033188
Source: Rummagene, which extracts columns of genes from supplementary tables. Genes are given as human symbols even where the study used another organism, and not in the table's order.

Column: mmc3.pdf-0-Column1; mmc3.pdf-0-gene
Genes (38): TNFRSF13B, IFI30, HLA-DQA1, LYN, CTSH, HLA-DRB1, HLA-DQB1, TCF4, CD19, SMIM14, RALGPS2, ARHGAP24, CCDC50, CD79B, HLA-DMB, PLCG2, POU2F2, CD24, HLA-DPB1, MS4A1, FCRL5, PKIG, CD74, HLA-DPA1, ACY3, SCIMP, HLA-DMA, HLA-DRA, BANK1, PLD4, FCRL4, CD79A, SPIB, GRN, MEF2C, BLK, FCRLA, SYK

Column: mmc3.pdf-1-SYNGR2; mmc3.pdf-1-SYNGR2_1
Genes (38): HHEX, HVCN1, MARCHF1, CD40, PTPN6, FCRL2, BASP1, LY86, PDLIM1, LAT2, SWAP70, SCPEP1, TSPAN3, POU2AF1, NCF1, MEF2A, CD22, COBLL1, ID3, FCGR2B, TLR10, GAPT, ADAM28, VPREB3, CHCHD10, PNOC, CYB561A3, HSH2D, BLNK, SYPL1, PAX5, ACP5, LOC102723407, AFF3, STX7, PARP15, IRF8, TNFRSF13C

Column: mmc3.pdf-2-TFEB
Genes (38): RNASE6, SIGLEC10, PLEK, PXK, SYNGR1, UVRAG, CD83, FCHSD2, ZEB2, BHLHE41, SKAP2, CPNE5, RAB31, BCAS4, CD1C, CXXC5, PALM2AKAP2, AIM2, CD86, HLA-DOA, CIITA, WDFY4, BTK, RUBCNL, FGD2, TMEM154, SESN3, CCR1, PEA15, CTSZ, ITGAX, CYBB, SIGLEC6, FCRL1, NEK6, DOK3, GPR34, CD180

Column: mmc3.pdf-5-SSR3
Genes (40): FKBP11, HSPA5, NKG7, LTB, MANF, HERPUD1, GZMK, IL32, TIGIT, GSTP1, CST7, HPGD, CD8B, CD40LG, UGP2, IL2RA, FOXP3, GZMH, SELL, IKZF2, LMAN1, CCL4L2, TNFRSF4, RGS1, TBC1D4, CCL5, DUSP2, KDELR2, LAIR2, LGALS3, PPIB, CD4, CD8A, TNFRSF1B, RTKN2, FCMR, CCL4, CTLA4, IL7R, KLRK1

Column: mmc3.pdf-6-TRDV1
Genes (28): PTGDS, LILRA4, KLRC2, EPHB1, DNASE1L3, PLXNA4, TNFRSF21, SMPD3, LRRC26, TCL1A, PTCRA, PLVAP, GPM6B, PTPRS, SCT, CLEC4C, CCDC183, TPM2, PROC, SMIM5, IL3RA, MAP1A, SHD, LAMP5, NRP1, KRT5, ST14, SERPINF1

Column: mmc3.pdf-6-TRDV1_1
Genes (39): PROC, SHD, MYBL2, GPM6B, NIBAN3, JCHAIN, CCDC183, MAP1A, CD7, TCL1A, CLEC4C, SMIM5, PTGDS, PLVAP, SCT, LRRC26, LAMP5, TPM2, NRP1, ZFAT, SERPINF1, PTPRS, IL3RA, LILRA4, BCL11A, KRT5, DNASE1L3, SCAMP5, SMPD3, PTCRA, PLXNA4, DERL3, EPHB1, ST14, TNFRSF21, TSPAN13, KLRC2, ZNF683, SPIB

Column: mmc3.pdf-7-IGKC
Genes (43): APP, TLR7, CXXC5, P2RY14, TGFBI, PRXL2A, PFKFB2, CD36, CYBB, TLR9, TUBB6, RASD1, LILRB4, IRF8, CFAP119, LGMN, COBLL1, CD68, TNFSF13, RUBCNL, CLN8, CMKLR1, DAB2, TIFAB, MYCL, GZMB, CCDC50, TMEM8B, PHACTR1, PLD4, SERPINF2, TRAF4, CSF2RB, GAS6, MPEG1, GAPT, BLNK, AFF3, BSPRY, CBFA2T3, TCF4, VIPR2, MZB1

Column: mmc3.pdf-8-MS4A6A_1
Genes (44): CST3, PLAC8, FLNB, P2RY6, FCER1G, CHAF1A, ARID3A, GNG7, CYB561A3, TEX2, NEK8, LILRB1, CORO1C, RNASE6, ITM2C, PACSIN1, SLC7A5, WDFY4, SETBP1, PPP1R14B, OPN3, IDH3A, PLEK, TYROBP, UGCG, CLIC3, ADGRL1, MAPKAPK2, NPC2, SLC15A4, RNF130, SCARB2, IRF4, STMN1, TXNDC5, FCHSD2, SULF2, IRF7, MEF2C, ALDH2, SUSD1, GRN, CUX1, CCDC88A

Column: mmc3.pdf-9-GSN
Genes (42): TSPAN3, CD74, HLA-DMB, SLAMF7, SEL1L3, NBPF14, CDCA7L, TAX1BP3, AHI1, PLXNB2, SFT2D2, CBX6, NOPCHAP1, RUBCN, RRBP1, AHCY, RIPOR1, SKAP2, FCGRT, SPCS1, DAAM1, LAIR1, HLA-DRA, SOX4, KCTD5, ERCC1, CTSZ, CAT, SEC61B, ZDHHC17, PTPRE, LYN, SNRNP25, FAM43A, MOB1B, HIGD1A, CD2AP, CCDC186, SYK, DUSP5, CIITA, VEGFB

Column: mmc3.pdf-10-ZEB2
Genes (45): STK11IP, ATP13A2, PARVB, PGD, ATG101, TP53I13, ETV6, OSTC, RUNX2, GABARAP, B4GALT1, C12orf75, IGF2R, NAGK, MX1, MAN2B1, TNFSF13B, SELL, HLA-DPA1, IGFLR1, HLA-DRB1, PPM1K, PSAP, MFSD12, HLA-DMA, CHPF, CD4, PARK7, ADGRG5, NADK, SMIM14, CYTH4, PRKCD, SPINT2, HLA-DPB1, VAMP8, RASSF2, STX7, CTSC, CTSB, HERPUD1, NBPF26, DPYSL2, PLP2, HSP90B1

Column: mmc3.pdf-11-ERP29
Genes (45): PNOC, CIAO2A, UNC93B1, HMGN3, MIF4GD, S100A8, MRPL36, JAML, SSR3, DCK, OGT, GGA2, CNPY3, TXN, FKBP2, CAPG, CD164, CDKN2D, THEMIS2, PLAAT3, NOTCH2, PPIB, NUCB2, TAGLN2, SELENOS, DNAJA1, PHB1, VCAN, S100A9, ALOX5AP, IFI30, NME4, DCPS, CYBA, NCF1, HYOU1, SLC25A5, PI4KA, RNASET2, MED13L, UBE2J1, LYZ, CARD11, GPR183, TMEM109

Column: mmc3.pdf-12-AIF1
Genes (45): PSAP, FGL2, TIMP1, MAFB, FCGR2A, GRN, HLA-DRB1, S100A12, C1QA, SPI1, CST3, IFNGR2, SERPINA1, C1QC, CTSB, NPC2, FCN1, FPR1, TYROBP, FCGR1A, LST1, FTH1, FCER1G, FOS, FCGR3A, CYBB, LILRB1, FTL, HLA-DRA, CD14, IFITM3, MS4A6A, CALHM6, MNDA, FBP1, CCL2, SAT1, TYMP, LILRA5, CD163, CTSS, C1QB, CD68, LILRB2, CLEC7A

Column: mmc3.pdf-13-FCGR2B
Genes (44): PILRA, IGSF6, CXCL10, RNF130, LRP1, NAIP, SOD2, APLP2, ATF5, TMEM176B, FN1, LAP3, KCTD12, CSF1R, WARS1, HLA-DPA1, HLA-DMA, CSTA, GCA, CD74, THBS1, ZEB2, FCGRT, APOBEC3A, HLA-DQA1, C1orf162, HCK, VSIG4, SPP1, MARCHF1, MPEG1, HLA-DQB1, HLA-DRB5, COXFA4L3, NCF2, SLC11A1, HLA-DPB1, TNFSF13B, RAB31, TNFSF13, TGFBI, CFD, CSF3R, FGR

Column: mmc3.pdf-14-AP1S2
Genes (44): NAMPT, ALDH2, SERPING1, CFP, CTSH, GLUL, LGALS1, CEBPD, HLA-DMB, BLVRB, SYK, RNASE1, CD63, TLR2, LGALS9, PLXDC2, SLC16A3, TSPO, VAMP5, GABARAP, LGALS2, MARCO, S100A11, CD302, MARCKS, ALOX5, CPVL, BCL2A1, SLC7A7, PLAUR, IER3, LILRB3, LILRB4, LYN, CLEC10A, CD93, CTSZ, CD300E, ZNF385A, F13A1, TUBA1B, CIMAP1B, S100A6, GRINA

Column: mmc3.pdf-15-FCGR1B_1
Genes (44): MYOF, DSE, MEF2C, PLSCR1, DMXL2, RASSF4, LTA4H, AP2S1, CXCL16, GRB2, CD86, CEBPB, PTAFR, EPB41L3, EGR1, IL4I1, ATP6V0C, CCDC88A, GSN, SIRPA, ASGR1, TNFAIP2, TMEM176A, LRRC25, ANKRD22, LAIR1, PYCARD, RBM47, RETN, PSTPIP2, PGD, LILRA2, HRH2, STAB1, VAMP8, STXBP2, RAC1, SLC25A37, PLBD1, CDKN1A, ITGAM, HNMT, DUSP6, GK

Column: mmc3.pdf-16-CCR1_2
Genes (23): ADM, TLR4, CD33, GNAI2, PHC2, RGS2, FPR2, ETS2, KLF4, SLC31A2, IRAK3, BACH1, HSPA6, SLC8A1, CLEC4A, MRC1, ATP6V1B2, HK3, C19orf38, MS4A4A, C5AR1, HK2, ADAP2

Column: mmc3.pdf-16-CCR1
Genes (45): SLC8A1, ADM, BACH1, RGS2, EFHD2, TLR4, GNG10, CD33, IL13RA1, PLEK, ADAP2, FPR2, LRRK2, TIMP2, MS4A4A, SLC31A2, KLF4, PTTG1IP, HK2, LY86, ADGRE2, SNX10, PTPRE, GNAI2, C19orf38, PLEKHO1, PRAM1, RNASE6, IRAK3, THEMIS2, CLEC4A, SULF2, BRI3, CD36, SCIMP, IL17RA, HSPA6, MRC1, MS4A7, PHC2, ETS2, PIK3AP1, ATP6V1B2, HK3, C5AR1

Column: mmc3.pdf-17-LTBR_1
Genes (44): CD74, HLA-DRA, GNG5, DUSP1, HLA-DPA1, CDA, BNIP3L, IFI30, CST3, S100B, HLA-DRB1, HLA-DQA1, ADA2, TBXAS1, NCF1, MS4A6A, PAK1, FLOT1, IFI27, SRGN, IFI6, RNASE2, EMILIN2, NAGK, TUBA1A, IFIT3, HLA-DQB1, RNASET2, TPI1, KIAA0930, HLA-DPB1, CPVL, MT2A, SCO2, PEA15, ANXA2, WSB1, GSTP1, S100A10, GNS, OAZ1, TREM1, GBP1, SDCBP

Column: mmc3.pdf-18-IFITM3
Genes (45): MPEG1, PAK1, CD1E, LGALS2, LST1, FGL2, WDFY4, COXFA4L3, IGSF6, SPINT2, CCND1, FCGR2B, AIF1, CLEC9A, CDKN1A, CD1C, IRF8, CSF2RA, CCDC88A, HLA-DRB5, CXCL16, NPC2, MARCHF1, HLA-DMB, HCK, ATF5, LYZ, MNDA, HLA-DMA, C1orf162, LY86, CLEC10A, FOS, FCER1A, NET1, C1orf54, TYROBP, GRN, SPI1, GSTP1, RNASE6, IDO1, FCER1G, RAB31, GSN

Column: mmc3.pdf-19-CD86
Genes (45): GCA, HLA-DOA, ITGAX, HLA-DQB2, CLEC4A, WARS1, CD68, FCGRT, ALDH2, PPP1R14A, PTPRE, BASP1, SERPINA1, PLSCR1, LGALS9, GPAT3, ZNF385A, CD72, CTSZ, CD83, LYN, SLC8A1, CSF1R, DNASE1L3, SCIMP, CIITA, MEF2C, HLA-DQA2, IL18, XCR1, CALHM6, DSE, PRCP, LAP3, PLEK, SLAMF8, EGLN3, RASSF4, PLD4, MRC1, SHTN1, VMO1, P2RY6, CLEC7A, RAB32

Column: mmc3.pdf-20-SULF2
Genes (45): LILRB4, SERPINF1, AREG, SYNGR2, SAT1, GABARAP, FGD2, TNFSF13B, CPNE3, PTMS, ETS2, TYMP, ASAP1, AP1S2, NKG7, PKIB, TUBA1B, KLF4, JAML, LSP1, AHR, RNH1, TUBA1A, CLIC2, CD33, ETV6, FTH1, PPA1, PSAP, ADISSP, SNX3, FBP1, NAAA, C1QA, CTSH, FLT3, COTL1, PPT1, GNLY, SAMHD1, KCNK6, CFP, XCL1, RNF130, SMCO4

Column: mmc3.pdf-21-TYROBP
Genes (44): KLRC3, KLRF1, CAPN12, SH2D1B, HOPX, CXXC5, GZMB, PRF1, EOMES, CD160, FCER1G, KLRC2, IFITM3, TXK, IGFBP2, KLRK1, KRT81, NCR1, NCAM1, XCL2, CST7, CLIC3, KLRB1, KLRD1, CCL3, LAT2, CTSW, MATK, PTGDR, GSTP1, MCTP2, TMIGD2, SRGN, FGR, CMC1, KIR2DL4, IFITM2, KRT86, IFITM1, AOAH, CD7, CD63, IL2RB, KLRC1

Column: mmc3.pdf-22-FASLG
Genes (45): CCL4, MAPK1, PCNA, ASPM, TYMS, UBE2C, ZWINT, PCLAF, H2AX, TK1, CKS2, STARD3NL, CHST12, PTTG1, CENPF, APOBEC3G, H1-5, STMN1, MCM7, ID2, ITM2C, CDKN3, H2AC17, CCL4L2, FCGR3A, RRM2, MKI67, H3C2, CKS1B, H2AC14, APMAP, CCL5, CD300A, BIRC5, TOP2A, HMGB2, CDK1, NUSAP1, H2AC13, CENPM, TUBA1B, KLRC4, HMGN2, CD38, AREG

Column: mmc3.pdf-23-HIST1H3C
Genes (35): TROAP, CENPU, UHRF1, GINS2, PKMYT1, H2AC16, CDCA8, HMMR, KNL1, H3C4, CDT1, DHFR, FEN1, ASF1B, KIFC1, AURKB, H2AC11, PLK1, UBE2T, CCNB1, CDCA7, CCNA2, CLSPN, ATAD2, EZH2, SMC2, CCNB2, MCM2, DLGAP5, CDCA3, H2AC12, TPX2, MAD2L1, GTSE1, DTYMK

Column: mmc3.pdf-23-HIST1H3C_1
Genes (45): DLGAP5, ASF1B, MCM5, H2AC12, ATAD2, UHRF1, DTYMK, H2AZ1, CDC20, MCM2, CDCA8, CCNB1, CDT1, EZH2, KIFC1, HMMR, MAD2L1, PLK1, GINS2, FEN1, AURKB, UBE2T, SMC4, H2AC16, CCNA2, CENPW, CCNB2, H2AC11, GTSE1, TROAP, PKMYT1, TUBB, KPNA2, SMC2, TMEM106C, CLSPN, CDCA7, HMGB3, TPX2, CENPU, LMNB1, KNL1, H3C4, CDCA3, DHFR

Column: mmc3.pdf-24-GAPDH
Genes (40): LDHA, CALM3, SLBP, MCM3, TUBA1C, LGALS1, H4C3, TMPO, H1-4, JPT1, HMGB1, ANP32E, TPI1, PGAM1, SLC25A5, VIM, ARL6IP1, H1-2, RAN, MACROH2A1, IDH2, MT2A, NUDT1, CARHSP1, KIF22, TUBB4B, ANP32B, FABP5, NASP, ENO1, MT1E, RANBP1, DUT, CRIP1, H1-3, ACTB, RPA3, DEK, H2AZ2, PFN1
